Paper: PMC4938598
Source: Rummagene, which extracts columns of genes from supplementary tables. Genes are given as human symbols even where the study used another organism, and not in the table's order.

Column: pone.0158995.s015.csv--EnsemblID
Caption: of them are located on chromosome 8 and two on chromosome 17 (S14 and **S15**)  Potentially affected tumor-associated genes.Only those genes which are known as tumor-associated due to segments with altered copy number were summarized. The affected genes are demonstrated with the Ensembl IDs, gene names (if known), the related chromosome, the start and end positions of the genes, whether a gene is affected at least 1 time in the respective tissue (1—0 if not) and the total number of potentially affected tissues.(CSV)  Click here for additional data file
Genes (125): SKI, DLEC1, MAFG, TIPE2, RAB3C, ECT2, CAGE1, MAFA, TNFRSF25, TNFRSF10C, MPL, NRAS, TNFRSF10D, ABL2, TNFSF18, FGR, OSMR, MAS1, TACSTD2, RAP1A, TNFRSF14, TNFSF14, TNFSF9, LZTS3, CEP43, CRK, ST7L, VHL, PRAC1, RAB40B, MYB, TNFRSF10A, TNFSF4, RAB4A, PBOV1, RAB32, OCM, VHLL, TP73, TPRG1L, TNFRSF13B, TRARG1, TNFAIP3, TIPE1, IFT22, PRAC2, RAB1B, LATS1, TPD52, TNFRSF11B, TNFRSF1B, NTPCR, LTO1, SPI1, SDCCAG8, TPRG1, RAB37, RAB25, LYN, C1QTNF1, RAB44, MYCL, TNFRSF12A, SKIL, AKT3, NKTR, RAB40C, LZTS1, USP6, USP4, TP63, ERBB2, MYC, TNFRSF10B, ECT2L, MTUS1, TNFSF12, TP53BP2, WTAP, RAB3B, RAB13, TNFRSF8, DENND2B, C1QTNF3, RAB26, TNF, MYCN, RAB29, RAB35, RAB5A, TNFRSF17, TNFRSF9, TNFSF10, IL6ST, TNFSF13, MYBL1, JUN, RAF1, BCAR1, DEK, TSSC4, BCAR3, NCMAP, BRMS1, C1QTNF4, TP53, MAS1L, RAB39A, MAF, TNFRSF18, ST18, TUSC2, PIM1, OVCA2, RAB2A, CBLB, HIC1, C1QTNF8, TP53INP1, RAB42, RAP2B, TNFRSF4, DLC1, TUSC3, CYLD
